Paper: PMC13789646
Source: Rummagene, which extracts columns of genes from supplementary tables. Genes are given as human symbols even where the study used another organism, and not in the table's order.

Column: Table1.docx-3-Gene
Genes (51): HMGCS2, GCLC, PFKP, STK24, PCCA, HSD17B4, NPPA, CTSK, P2RX7, IVD, BDH1, PAWR, MGST1, PDHX, CYP11A1, GSTO1, HIGD1A, DBI, GSTP1, PDK4, ACOT2, ECI1, DNPH1, CYP1A1, LDHD, CPT1A, SPINT2, COL1A1, TXNIP, VWA8, PENK, AIFM1, UCP3, PDP2, GPAM, ECH1, ACOT1, AQP1, ACOT7, HMGCL, EPHX2, HMOX1, DECR1, ACSL6, SP1, FZD1, PC, GSTT2, ATP12A, STX4, HADHA
